Paper: PMC9526773
Source: Rummagene, which extracts columns of genes from supplementary tables. Genes are given as human symbols even where the study used another organism, and not in the table's order.

Column: 12672_2022_565_MOESM1_ESM.xlsx-Supplementary_Table_1-Upstream_Regulator
Caption: Supplementary file 1 (XLSX 21 KB)
Genes (79): AFF1, ARRB1, ATF4, ATF6, BCOR, BMI1, CBX5, CCND1, CCNT1, CDX2, CREB3L3, CUX1, EED, EHMT2, EOMES, EP300, ERG, EZH2, FOXA1, FOXO4, FOXP1, GFI1B, GLI1, GLI2, GPS2, HEXIM1, HIVEP3, HOXB4, HSF2, ISX, KAT5, KLF10, KLF4, KLF6, KLF8, KMT2A, KMT2B, KMT2C, LMO4, MNT, MRTFB, MYC, NCOA6, NCOR1, NEUROG1, NFAT5, NRIP1, PAX5, PHF1, PITX1, PSMD10, RBFOX2, RNF2, RUVBL2, SFR1, SIN3B, SIX2, SMAD3, SMARCC1, STAT5A, TAF4B, TCF7L2, TEAD1, TEAD2, TEAD3, TEAD4, TLE4, TOX, TP53, TP63, TRERF1, UXT, XBP1, YY1, ZBED6, ZBTB33, ZNF282, ZNF687, ZSCAN1

Column: 12672_2022_565_MOESM2_ESM.xlsx-Supplementary_Table_2-Nearest_PromoterID; 12672_2022_565_MOESM2_ESM.xlsx-Supplementary_Table_2-Entrez_ID
Caption: Supplementary file 2 (XLSX 112 KB)
Genes (281): ABCA10, ABCC5, ACOT12, ACY3, ADAMTS9, ADCK5, ADGRF1, ADGRF5, ADGRG2, AGTR1, AJAP1, ALDH3B2, ANO2, APOD, ARAP3, ARHGEF10, ASB5, ATP6V1B2, ATP6V1E2, ATP9A, AUTS2, BAG1, BBX, BZW2, CA1, CABCOCO1, CADPS, CAT, CC2D1A, CCDC6, CCKBR, CCR7, CD93, CD99L2, CDH12, CDK5RAP2, CEP89, CHORDC1, CIMIP2C, CLIC6, CLIP4, CLXN, CNBD1, CNTN5, CNTNAP2, COLGALT2, CPT2, CRYGS, CSNK2A3, CTNNA3, CTSB, CYSLTR1, DAG1, DAPK2, DEFB134, DENND3, DGKG, DNER, DNMT1, DOCK10, DPYSL5, DYNC1I1, EFEMP1, EMCN, ERCC6L2, ETV5, ETV6, EXPH5, FAM107A, FAM117A, FAM13C, FAM169A, FBP1, FBXO42, FGD4, FGG, FHIT, FILIP1L, FOXH1, FSD2, FUT4, GALNT10, GALNT6, GGACT, GMPR, GNAT3, GOLGB1, GPR52, GRM5, GSTO1, GYPA, HCN1, HEG1, HMGCR, HSD17B13, HTR1B, HTT, IL1RAP, IPO8, IRS2, ISCU, ITIH5, ITLN2, KAT2B, KCNA2, KCNA5, KCNAB2, KCNMB1, KCNN3, KCNQ3, KCTD14, KHDRBS2, KIAA1671, KLF9, KRT75, KRTAP26-1, LARGE1, LEKR1, LIG1, LIX1, LMCD1, LMNTD1, LPL, LRIT3, LRRTM3, LYN, MAGI2, MAL2, MALL, MAP1B, MAP4K4, MARS1, MARVELD1, MASP1, MCTP1, MINPP1, MMP26, MRPL13, MTARC1, MTCL1, MTMR9, MTNR1A, MTSS2, MYRIP, MYT1L, NAPRT, NAV2, NDC80, NELL2, NEUROG1, NGLY1, NKTR, NRAP, NRSN2, NTF3, NUDT8, OCA2, OPLAH, OR14I1, OR52K2, ORC5, OSBPL11, OSTN, OTOS, PCBD1, PCBP3, PCDH17, PCDH19, PCMTD2, PDE11A, PDE1B, PDE7B, PDHA1, PDZRN3, PGD, PHYHIPL, PIGZ, PITPNM1, PLA2G4B, PLA2G4F, PLD1, PLXNA4, PMEPA1, PPARG, PPP4R4, PRELID2, PRKG2, PRMT8, PRRC2C, PRRX2, PTCHD4, PTPN3, PUF60, RAD54B, RAD9A, RBMS1, RGL1, RHOD, RIT2, RNF112, ROR2, RP1L1, RPL10L, RPS6KA5, RTP4, SCML4, SCN8A, SELENOP, SGCE, SGIP1, SH2D4A, SKOR1, SKOR2, SLC15A1, SLC15A5, SLC18A1, SLC25A16, SLC25A26, SLC27A2, SLC2A2, SLC2A5, SLC33A2, SLC35B1, SLC36A4, SLC38A1, SLITRK1, SOX6, SOX9, SPATA4, SSH3, SSR3, SST, STIM1, STK32A, SWAP70, SYT16, TACC2, TAFA1, TAFA5, TAOK1, TBX10, TBX19, TENM3, TESMIN, TEX47, TIPARP, TMEM100, TMEM178A, TMEM200A, TMEM266, TNR, TOP6BL, TOPAZ1, TRIM42, TTF1, TUBGCP3, TYRP1, UBAC1, UBE2V1, UNC13B, UNC5A, USP2, USP44, UTP25, VAC14, VDR, VGLL3, VPS28, VWC2, WASF3, WDFY2, WDR26, WNT5B, ZFP36L2, ZNF407, ZNF507, ZNF536, ZNF648, ZNF695, ZNF736, ZNF738

Column: 12672_2022_565_MOESM2_ESM.xlsx-Supplementary_Table_2-Gene_Name
Caption: Supplementary file 2 (XLSX 112 KB)
Genes (283): ABCA10, ABCC5, ACOT12, ACY3, ADAMTS9, ADCK5, ADGRF1, ADGRF5, ADGRG2, AGTR1, AJAP1, ALDH3B2, ANO2, APOD, ARAP3, ARHGEF10, ASB5, ATP6V1B2, ATP6V1E2, ATP9A, AUTS2, BAG1, BBX, BOP1, BZW2, CA1, CABCOCO1, CADPS, CAT, CC2D1A, CCDC6, CCKBR, CCR7, CD93, CD99L2, CDH12, CDK5RAP2, CEP89, CHORDC1, CIMIP2C, CLIC6, CLIP4, CLXN, CNBD1, CNTN5, CNTNAP2, COLGALT2, CPT2, CRYGS, CSNK2A3, CTNNA3, CTSB, CYSLTR1, DAG1, DAPK2, DEFB134, DENND3, DGKG, DNER, DNMT1, DOCK10, DPYSL5, DYNC1I1, EFEMP1, EMCN, ERCC6L2, ETV5, ETV6, EXPH5, FAM107A, FAM117A, FAM13C, FAM169A, FBP1, FBXO42, FGD4, FGG, FHIT, FILIP1L, FOXH1, FSD2, FUT4, GALNT10, GALNT6, GGACT, GMPR, GNAT3, GOLGB1, GPR52, GRM5, GSTO1, GYPA, HCN1, HEG1, HMGCR, HSD17B13, HTR1B, HTT, IL1RAP, IPO8, IQCJ-SCHIP1, IRS2, ISCU, ITIH5, ITLN2, KAT2B, KCNA2, KCNA5, KCNAB2, KCNMB1, KCNN3, KCNQ3, KCTD14, KHDRBS2, KIAA1671, KLF9, KRT75, KRTAP26-1, LARGE1, LEKR1, LIG1, LIX1, LMCD1, LMNTD1, LPL, LRIT3, LRRTM3, LYN, MAGI2, MAL2, MALL, MAP1B, MAP4K4, MARVELD1, MASP1, MCTP1, MINPP1, MMP26, MRPL13, MTARC1, MTCL1, MTMR9, MTNR1A, MTSS2, MYRIP, MYT1L, NAPRT, NAV2, NDC80, NELL2, NEUROG1, NGLY1, NKTR, NRAP, NRSN2, NTF3, NUDT8, OCA2, OPLAH, OR14I1, OR52K2, ORC5, OSBPL11, OSTN, OTOS, PCBD1, PCBP3, PCDH17, PCDH19, PCMTD2, PDE11A, PDE1B, PDE7B, PDHA1, PDZRN3, PGD, PHYHIPL, PIGZ, PITPNM1, PLA2G4B, PLA2G4F, PLD1, PLXNA4, PMEPA1, PPARG, PPP4R4, PRELID2, PRKG2, PRMT8, PRRC2C, PRRX2, PTCHD4, PTPN3, PUF60, RAD54B, RAD9A, RBMS1, RGL1, RHOD, RIT2, RNF112, ROR2, RP1L1, RPL10L, RPS6KA5, RTP4, SCML4, SCN8A, SELENOP, SGCE, SGIP1, SH2D4A, SKOR1, SKOR2, SLC15A1, SLC15A5, SLC18A1, SLC25A16, SLC25A26, SLC27A2, SLC2A2, SLC2A5, SLC33A2, SLC35B1, SLC36A4, SLC38A1, SLITRK1, SMIM23, SOX6, SOX9, SPATA4, SSH3, SSR3, SST, STIM1, STK32A, SWAP70, SYT16, TACC2, TAFA1, TAFA5, TAOK1, TBX10, TBX19, TENM3, TESMIN, TEX47, TIPARP, TMEM100, TMEM178A, TMEM200A, TMEM266, TNR, TOP6BL, TOPAZ1, TRIM42, TTF1, TUBGCP3, TYRP1, UBAC1, UBE2V1, UNC13B, UNC5A, USP2, USP44, UTP25, VAC14, VDR, VGLL3, VPS28, VWC2, WASF3, WDFY2, WDR26, WNT5B, ZFP36L2, ZNF407, ZNF507, ZNF536, ZNF648, ZNF695, ZNF736, ZNF738
